Paper: PMC8426623
Source: Rummagene, which extracts columns of genes from supplementary tables. Genes are given as human symbols even where the study used another organism, and not in the table's order.

Column: fvets-08-718987.nxml--Unnamed_0
Caption: candidate genes and their polymorphisms/haplotypes significantly associated with MAP infection status are detailed in **Table 2**  List of Johne's disease candidate gene studies in cattleNOD2SLC11A1SLC11A1 Haplotype analysisSP110TLR1TLR2TLR4TLR2 PGLYRP1 IFNGR2 IL12RB1 IL12RB2 IL23R CLEC7A WNT2TLR4 (Haplotype association)IL10RA (Haplotype association)
Genes (6): NOD2 SLC11A1 TLR4 SP110 TLR1 TLR2
